Paper: PMC4818771
Gene lists read by software from the paper's tables and supplementary files (Rummagene). Names were converted to human gene symbols, whatever the organism studied; row order is not kept.

Column: EMBR-17-570-s002.xlsx-MCF7_TargetScan_overlap-Commonly_downregulated_genes_in_2_replicates_of_MCF7_and_TargetScan
Caption: also been implicated in cell migration: NRAS, FZD4, CDC42BPA, PIK3C2B and MARK4 (Fig 2A, **Dataset EV1**)  Dataset EV1  Click here for additional data file
Genes (210): ABCC9, ADAM8, AMFR, ANKRD11, ARHGAP30, ARHGAP35, ARHGEF17, ASCL1, ATG13, B3GALT6, B3GNT9, BCL9, BEND7, BMF, BRSK2, BTG2, C1orf115, CA4, CAB39L, CACNG4, CAMKK1, CBX1, CC2D1B, CCDC142, CCDC32, CDC42EP4, CDH1, CENPA, CEP164, CHST3, CNN2, COG4, CROCC, CSTPP1, CYP19A1, CYTH2, DCUN1D3, DDX51, DIXDC1, DNALI1, DOK4, DQX1, DRC8, DYM, EFNA1, EGLN3, EIF2B1, EMP2, ENSA, ERMAP, ESRRA, FBRSL1, FCGR1A, FGFBP3, FGFR2, FLCN, FLVCR2, FRAT2, FZD4, GATD1, GINS2, GLS2, GLTP, GOLGA3, GPR132, GPR137C, GPT2, HES2, HEXA, HMGN2, HNRNPA1, HP1BP3, IFITM10, IGHMBP2, IL6R, IRGQ, ITSN2, JUND, KATNIP, KCTD15, KDM5B, KRABD5, LAT, LDLRAD3, LDLRAD4, LRRC10B, LRRC20, LRRC27, LTBP1, MAF, MALL, MAN1C1, MARK4, MBD3, MCF2L, MED29, MEGF8, METTL9, MFSD11, MRPS11, MTRFR, N4BP2L1, NACC1, NATD1, NAXD, NDUFAF7, NEDD4L, NEXN, NFATC4, NIT1, NR2F2, NUDT15, NYNRIN, OPN3, PACS1, PCDH9, PDCD7, PDE4DIP, PGPEP1, PGR, PHETA1, PIK3C2B, PITPNM3, PLA2G15, PLA2G4F, PLEKHM1, PLEKHM2, PLEKHS1, POLE, POLR2D, PPP1R9B, PPP2R1B, PPT1, PRADC1, PRKCE, PRX, PSKH1, PTGER3, PTP4A2, RAD23A, RAVER2, RINL, RPUSD4, SESN2, SETBP1, SH2B1, SIRT2, SLC14A1, SLC1A5, SLC26A11, SLC35E2B, SLC35E3, SLC38A7, SLC39A9, SLC43A2, SLK, SMAD9, SMARCD1, SMARCE1, SPATS2, SPTB, SRCIN1, SSH3, STARD13, SUFU, SVIL, TAF13, TCF7L1, TIMM50, TMEM101, TMEM120B, TMEM91, TMOD3, TMT1A, TNFRSF11A, TRADD, TRAF4, TRIM45, TXNDC12, ULK3, USP6NL, VASH1, VSIG10, WBP4, WDR72, WIPI1, WSB1, ZCCHC24, ZFP36L1, ZFTA, ZFYVE21, ZFYVE27, ZNF134, ZNF140, ZNF18, ZNF263, ZNF266, ZNF32, ZNF443, ZNF468, ZNF490, ZNF506, ZNF638, ZNF652, ZNF714, ZNF813, ZNF814, ZNF83, ZNF84, ZWINT

Column: EMBR-17-570-s002.xlsx-MDA-231_TargetScan_overlap-Commonly_downregulated_genes_in_2_replicates_of_MDA-231_and_TargetScan
Caption: also been implicated in cell migration: NRAS, FZD4, CDC42BPA, PIK3C2B and MARK4 (Fig 2A, **Dataset EV1**)  Dataset EV1  Click here for additional data file
Genes (277): ABCC9, ABLIM1, ABTB2, ADAMTS15, ADGRE2, AKAP6, ALG10B, ALG9, ANKFY1, ANKRD11, ANO6, APH1B, ARHGAP32, ARHGEF40, ARID1A, ATG13, ATG14, ATM, ATP11A, ATP7B, ATXN1L, ATXN7L3B, BACE1, BCAS3, BMF, BMPR1A, C18orf54, CACNA2D4, CAMKK1, CASP7, CBX1, CBX5, CCDC3, CCDC9B, CD34, CD46, CDC42BPA, CDC42SE1, CENPA, CEP128, CHST15, CHSY1, CMKLR1, CSNK1G1, CYB561D1, CYTH1, CYTH2, DBNDD1, DBT, DIXDC1, DNAL1, DPH6, DPYD, DR1, DSC2, DUSP8, DYM, DYNC1LI2, EEF2K, EFNB2, EGLN3, ELF3, ERC1, ERCC6, ERMAP, ERRFI1, ETV6, EXD2, F11R, F2RL3, FAAP24, FAM76A, FBXL20, FBXO31, FHIP2A, FLCN, FLRT2, FMNL3, FOXN3, FREM2, FUT4, FZD4, GALNT1, GMFB, GPC6, GXYLT1, HCAR1, HCFC2, HDHD2, HES2, HP1BP3, HTATIP2, ID3, IER5, IGFBP4, IGSF3, IL1R1, ILDR2, IMPACT, INSR, IRF2BPL, IRGQ, IRS2, ITPKB, ITPRIPL2, ITSN2, KDM5A, KDM5B, KHNYN, KIF20B, KLF6, KMT5B, KYNU, LCOR, LONRF2, LRP5, LTBP1, MAGI3, MAP3K2, MAP4K4, MAPDA, MARVELD1, MBOAT2, MBP, MED29, MEF2D, MFSD11, MIB1, MINDY2, MLXIP, MON2, MR1, MTF1, MYSM1, NAV2, NFIA, NFKBIA, NPAS2, NR2F2, NRAS, NT5DC3, NUDT15, ODF2L, OPN3, OTUB2, OTUD1, PACS1, PANX1, PARP11, PCDH9, PDE4DIP, PGAP6, PGM2L1, PHACTR4, PHKB, PIK3C2B, PLA2G15, PLEKHA1, PLEKHB2, PLEKHH1, PLXNC1, POLI, POLR2D, PPP1R12B, PPP1R3C, PRICKLE1, PRKG1, PSKH1, PTPN14, PTPN21, PTPRE, PUM1, QSER1, RAB11FIP2, RAB2B, RASSF3, RASSF4, RAVER2, RBL2, RC3H1, RCSD1, RIMKLA, RIMKLB, RPUSD4, RSBN1, RUFY2, SEMA7A, SGMS1, SGPL1, SH3PXD2A, SHTN1, SLC16A7, SLC35E2B, SLC37A2, SLC38A7, SMAD3, SMARCD1, SNX19, SOX9, SP2, SSTR2, STX12, STX2, STXBP4, SUFU, SUMO2, SVIL, SYNRG, SYT2, SZRD1, TANC2, TAOK1, TCF12, TCF4, TENT5C, TET3, THEM4, TMC8, TMEM229B, TMOD2, TMTC2, TMX1, TNFRSF9, TRADD, TXNDC12, TXNIP, USP22, USP6NL, VDR, WDR59, WDR72, WSB1, XPR1, YEATS4, YTHDF2, ZBTB40, ZBTB8A, ZCCHC24, ZFHX3, ZFP90, ZFTA, ZMIZ1, ZNF10, ZNF134, ZNF140, ZNF160, ZNF207, ZNF254, ZNF268, ZNF28, ZNF33B, ZNF37A, ZNF397, ZNF420, ZNF43, ZNF430, ZNF441, ZNF470, ZNF506, ZNF527, ZNF544, ZNF557, ZNF592, ZNF611, ZNF626, ZNF675, ZNF678, ZNF681, ZNF697, ZNF701, ZNF708, ZNF776, ZNF83, ZNF84, ZNF845, ZNF91, ZSCAN29
